Paper: PMC10238031
Gene lists read by software from the paper's tables and supplementary files (Rummagene). Names were converted to human gene symbols, whatever the organism studied; row order is not kept.

Column: medi-102-e33943.nxml--Variables; medi-102-e33943.nxml--Factors
Caption: showed that 5-hmC was negatively correlated with 5-mC and positively correlated with TET1 and IDH**2**  Results of Pearson correlation analysis among the factors in tumor tissues5-mC5-hmCTET1TET2TET3IDH1IDH2
Genes (5): TET2, TET1, TET3, IDH1, IDH2
